Source: Rummagene, which extracts columns of genes from supplementary tables. Genes are given as human symbols even where the study used another organism, and not in the table's order.

Genes (8): KRT4, KRT17, KRT16, KRT5, KRT19, KRT1, KRT20, KRT9
Column: mmc1.docx-0-Group_1

Paper: PMC10808908
